Source: Rummagene, which extracts columns of genes from supplementary tables. Genes are given as human symbols even where the study used another organism, and not in the table's order.

Genes (60): CD47, SELP, CD70, CD82, NCAM1, CD69, CD84, CD52, CD86, CD74, ITGB3, CD37, ICAM3, CD14, ICAM1, CD27, ITGAV, CR1, ITGB1, CD48, NT5E, TNFRSF8, CD83, FCGR1A, CD55, CEACAM8, CD81, LILRA5, CD63, CD24, TFRC, CD19, ITGB2, PTPRC, CR2, CD40, CD33, CD38, CD36, CD22, CD58, CD59, CD72, CD80, FUT4, ITGA2B, CD44, CD46, ENTPD1, PECAM1, SPN, ANPEP, CD53, MME, DPP4, FCER2, CD34, CD28, B3GAT1, CD68
Column: peerj-04-1843-s009.xlsx-CD_patients-Unnamed_2
Caption: Data S1  Click here for additional data file

Paper: PMC4824893
